Gene lists read by software from the paper's tables and supplementary files (Rummagene). Names were converted to human gene symbols, whatever the organism studied; row order is not kept.

Genes (7): FGF19, FGF12, FGF2, FGF8, FGF4, FGF13, FGF18
Column: mmc3.xlsx-table_s2-Table_s2-FGF-LOI_correlation; mmc3.xlsx-table_s2-Unnamed_5
Caption: with LOI occurrences, apart from FGF4, which presented a highly positive correlation (Figure 4B; **Table S2**)  Table S2. FGF-LOI correlation

Paper: PMC8514966
